Paper: PMC7302128
Gene lists read by software from the paper's tables and supplementary files (Rummagene). Names were converted to human gene symbols, whatever the organism studied; row order is not kept.

Column: 10020_2020_183_MOESM7_ESM.docx-0-Gene
Caption: datasets (see methods) showed that somatic mutations in all known PDAC driver genes (KRAS, TP**5**)  Additional file 7
Genes (14): GNAS, ARID1A, KRAS, RREB1, ELF3, APC, SMAD4, PBRM1, TGFBR2, TP53, CTNNB1, MUC4, RNF43, CDKN2A

Column: 10020_2020_183_MOESM6_ESM.xlsx-Sheet3-Gene
Caption: Using NGS method, we have identified total **4**  Additional file 6
Genes (34): ERBB2, PIK3R1, MYCN, PGR, MEN1, ELAC2, BIRC6, SMAD4, ERBB3, MXI1, AGAP2, MAP2K4, KMT2C, PPP1R3A, PDGFA, NOTCH1, LMO2, SPEN, ERCC1, PARP1, FES, ERBB4, PPP2R2B, STK11, KRAS, PIK3CD, TP53, IRS1, EPHA2, CTNNB1, TNK2, SDHA, ITGB3, BRAF

Column: 10020_2020_183_MOESM6_ESM.xlsx-Sheet3-Patient
Caption: Using NGS method, we have identified total **4**  Additional file 6
Genes (3): EXOSC2, EXOSC9, EXOSC10
